Gene lists read by software from the paper's tables and supplementary files (Rummagene). Names were converted to human gene symbols, whatever the organism studied; row order is not kept.

Genes (221): AMBRA1, APOL1, ARNT, ARSA, ARSB, ATF4, ATF6, ATG10, ATG101, ATG12, ATG13, ATG14, ATG16L1, ATG16L2, ATG2A, ATG2B, ATG3, ATG4A, ATG4B, ATG4C, ATG4D, ATG5, ATG7, ATG9A, ATG9B, ATIC, BAG1, BAG3, BAK1, BAX, BCL2, BCL2L1, BECN1, BID, BIRC5, BIRC6, BNIP1, BNIP3, BNIP3L, CALCOCO2, CAMKK2, CANX, CAPN1, CAPN10, CAPN2, CAPNS1, CASP1, CASP3, CASP4, CASP8, CCL2, CCR2, CD46, CDKN1A, CDKN1B, CDKN2A, CFLAR, CHMP2B, CHMP4B, CLN3, CTSB, CTSD, CTSL, CX3CL1, CXCR4, DAPK1, DAPK2, DDIT3, DIRAS3, DLC1, DNAJB1, DNAJB9, DRAM1, EDEM1, EEF2, EEF2K, EGFR, EIF2AK2, EIF2AK3, EIF2S1, EIF4EBP1, EIF4G1, ERBB2, ERN1, ERO1A, FADD, FAS, FKBP1A, FKBP1B, FOS, FOXO1, FOXO3, GAA, GABARAP, GABARAPL1, GABARAPL2, GAPDH, GNAI3, GOPC, GRID1, GRID2, HDAC1, HDAC6, HGS, HIF1A, HSP90AB1, HSPA5, HSPA8, HSPB8, IFNG, IKBKB, IKBKE, IL24, IRGM, ITGA3, ITGA6, ITGB1, ITGB4, ITPR1, KIF5B, KLHL24, LAMP1, LAMP2, MAP1LC3A, MAP1LC3B, MAP1LC3C, MAP2K7, MAPK1, MAPK3, MAPK8, MAPK8IP1, MAPK9, MBTPS2, MLST8, MTMR14, MTOR, MYC, NAF1, NAMPT, NBR1, NCKAP1, NFE2L2, NFKB1, NKX2-3, NLRC4, NPC1, NRG1, NRG2, NRG3, P4HB, PARP1, PEA15, PELP1, PEX14, PEX3, PIK3C3, PIK3R4, PINK1, PPP1R15A, PRKAB1, PRKAR1A, PRKCD, PRKCQ, PRKN, PTEN, PTK6, RAB11A, RAB1A, RAB24, RAB33B, RAB5A, RAB7A, RAC1, RACK1, RAF1, RB1, RB1CC1, RELA, RGS19, RHEB, RPS6KB1, RPTOR, RUBCN, SAR1A, SERPINA1, SESN2, SH3GLB1, SIRT1, SIRT2, SPHK1, SPNS1, SQSTM1, ST13, STK11, SUPT20H, TBK1, TM9SF1, TMEM74, TNFSF10, TP53, TP53INP2, TP63, TP73, TSC1, TSC2, TUSC1, ULK1, ULK2, ULK3, USP10, UVRAG, VAMP3, VAMP7, VEGFA, VMP1, WDFY3, WDR45, WDR45B, WIPI1, WIPI2, ZFYVE1
Column: 12903_2023_2806_MOESM3_ESM.xlsx-3_Autophagy-related-gene-The_232_autophagy-associated_genes_are_collected_through_the_Human_Autophagy_Database
Caption: clinical traits, such as 7th edition AJCC stage, TMN staging, etc., the samples of 1**3**  Additional file 3. Autophagy-related-gene

Paper: PMC9945660
